Paper: PMC8760417
Gene lists read by software from the paper's tables and supplementary files (Rummagene). Names were converted to human gene symbols, whatever the organism studied; row order is not kept.

Column: mmc4.xlsx-Full_Table-Gene_names
Caption: Supplemental Table S4Pseudoperiodic proteins (PsPs) identified in this dataset
Genes (115): ARHGAP11A, ARMC1, ASPM, ATAD2, ATM, AURKA, AURKB, BIRC5, BUB1, BUB1B, C12orf43, CBX5, CCDC6, CCNA2, CCNB1, CDC20, CDCA2, CDCA3, CDCA5, CDCA8, CENPE, CEP78, CEP89, CHAF1B, CKAP2, CKAP5, CLEC16A, CTNNB1, DBNL, DDB2, DLGAP5, DTL, ECT2, ELF2, ERF, ESCO2, EXO1, FAM111B, FIP1L1, GMNN, GTSE1, H1-2, HCFC1, HDGF, HMMR, INCENP, KIF11, KIF18B, KIF20A, KIF20B, KIF22, KIF23, KIF2C, KIFC1, KLF16, KPNA2, LMNB1, LMNB2, MARCKS, MCM2, MCM4, MCM5, MCM6, MDC1, MINPP1, MIS18BP1, MKI67, MTFR2, MVP, NDC80, NEDD1, NELFA, NET1, NOLC1, NUP210, NUP35, NUSAP1, OSBPL11, PCLAF, PIF1, PLK1, PRC1, RACGAP1, RAI1, RALY, RBBP8, RBM12B, REC8, RPAIN, RRM2, RRP1B, SACK1D, SGO2, SLBP, SMC4, SNRNP70, SPRYD4, SRRM2, SRSF2, SRSF3, SRSF5, SRSF6, TACC3, TERF2, TOP2A, TPX2, TRA2B, TRIM28, UBE2C, UBE2S, UHRF1, WAC, XRN2, ZNF362, ZYX
